Gene lists read by software from the paper's tables and supplementary files (Rummagene). Names were converted to human gene symbols, whatever the organism studied; row order is not kept.

Genes (86): AARS1 ABCB7 ABCE1 ANK3 AP3D1 APOE APOL2 ATP6AP2 ATP7A B4GAT1 BCKDK BDH1 BST2 CDK1 CDK16 CDK5RAP2 CLCN5 COL2A1 COQ3 COQ5 COQ6 COX18 CST3 CTSC DHRS1 DTYMK DYNC2H1 DYNLL1 FDFT1 FKBP9 GABARAPL2 GALNT2 GATM GPT2 GTPBP3 HADHB LLGL1 LRRC8D MAP1LC3B MCCC2 MCEE MICU2 MIX23 MSMO1 MT-ATP6 MT-ND2 MT-ND6 NADK2 NDUFA1 NDUFA11 NDUFC2 NDUFS7 NIF3L1 NOA1 NUBPL NUMA1 OCIAD2 OCRL PARK7 PARP1 PC PISD PMPCA PRMT5 RAB3B RAB3D RTN4IP1 SCD SIL1 SLC25A16 SLC7A11 SQOR SUCLA2 SUCLG1 SUCLG2 SYNJ2BP-COX16 SYTL4 TMEM11 TSFM TSN UQCC1 UQCC2 UQCRC1 UQCRC2 UQCRQ VRK1
Column: 12953_2024_234_MOESM1_ESM.pdf-0-Gene_Symbol; 12953_2024_234_MOESM2_ESM.xlsx-Supplement_Fig_S7-Supplemental_Figure_S7_Putative_signal_of_mitochondrial_ER-related_proteins_altered_in_NEK_10_KO_cells

Genes (84): ABCB8 ADH5 AIMP1 APOOL ATL3 ATP5MJ ATP5MK BAX CARD19 CLN5 CNP COQ7 COX15 CPOX CPT1A CTSA CTTN DHCR7 DNAJC11 ECI1 EIF3A ERAP1 FECH FLNA FN1 GARS1 GHITM GRPEL1 GRPEL2 HADHA HCCS HLA-A HSPA9 IARS2 ISCU LIG3 LMAN2L MFF MICU1 MSH6 MT-CO2 MT-ND4 MT-ND5 MTOR NAA25 NBAS NCLN NDUFA10 NDUFA12 NDUFB7 NDUFS1 NDUFS4 NDUFV1 NUP210 OAT OCIAD1 PDK1 PDXDC1 PGS1 PLOD1 PPOX PYCR2 QTRT2 RACK1 RIDA RNF170 SEC24B SERPINH1 SIRT5 SLC25A20 SLC30A5 SQLE SUPV3L1 TFB1M TFG TM9SF2 TMEM14C TOMM70 TRIP11 TXNRD2 UQCRB USO1 ZMPSTE24 ZW10
Column: 12953_2024_234_MOESM1_ESM.pdf-0-Gene_Symbol_1; 12953_2024_234_MOESM2_ESM.xlsx-Supplement_Fig_S7-Unnamed_5

Genes (525): ABCC5 ABI1 ACBD3 ACSM6 ADAM17 ADCY3 AFTPH AGTPBP1 AIFM1 AKAP1 AKAP10 ALDH18A1 ALDH4A1 ALKBH5 ALPL AMFR ANK3 ANKLE2 ANKRD27 AP1AR AP2A1 AP3B1 APBA1 APBB2 APC ARCN1 ARFGAP1 ARFGEF1 ARFGEF2 ARGLU1 ARHGAP21 ARHGAP32 ARHGAP5 ARHGEF2 ARID4B ARMCX3 ARRB1 ASAP2 ASPH ATAD3A ATG2A ATG2B ATG9A ATL2 ATP10D ATP13A1 ATP1A1 ATP2B1 ATP5F1A ATP5F1C ATP7A ATP7B ATP8A1 AUP1 B4GALT1 BCKDK BCL2L13 BCL9 BET1 BET1L BICD1 BICD2 BIN1 BLOC1S3 BNIP3 BRSK1 BSG C1QBP C2CD2L CAMK2D CAMSAP2 CASP2 CBARP CCDC78 CDK1 CDK5RAP2 CDS1 CDS2 CERS4 CFAP410 CHCHD3 CHCHD6 CHRM3 CIT CKAP4 CLASP1 CLASP2 CLCC1 CLCN5 CLINT1 CLPX CLSPN CMC2 CNST COL19A1 COL6A3 COPA COQ9 COX4I1 CPNE3 CTTNBP2 DAG1 DAPK2 DBNL DBT DCAF8 DDX21 DDX54 DENND4B DENND4C DGAT1 DIP2A DLGAP5 DLST DMXL2 DNAJC1 DNAJC19 DNAJC5 DNM1L DNM2 DNMBP DOP1B EI24 EIF2AK3 ELAVL1 EMD ENTPD4 ERAL1 ERBIN ERMP1 ESCO2 ESYT1 ESYT2 ETFA EVA1A F2RL1 FA2H FAF1 FAM110B FAM8A1 FASN FBXO6 FDX1 FDXR FGD1 FGD6 FKBP4 FLNA FLVCR1 FMN2 FMNL3 FOXO1 FUNDC1 FUNDC2 FYN FZD6 GALNT2 GBF1 GCC2 GIT1 GJC1 GLCE GOLGA1 GOLGA2 GOLGA3 GOLGA5 GOLGB1 GOLM1 GOLPH3 GORASP1 GORASP2 GOSR1 GOT2 GPAM GPAT3 GPN1 GRAMD1A GRAMD1B GRSF1 HABP4 HACD3 HADHA HEBP2 HERC1 HID1 HLA-B HMGCR HS1BP3 HSP90AA1 HSPA4 HSPD1 HTT HUWE1 IGF2R IMMT INPPL1 ITGA5 ITGA8 ITGB4 ITM2A ITPR3 JAM3 JPH1 KCNK2 KIF1C KIF20A KLC2 KLC3 KTN1 LBR LINGO1 LMTK2 LNPK LPCAT1 LPCAT2 LPGAT1 LRP1 LRPPRC LSG1 LTAP1 LYN MACO1 MAVS MBOAT2 MCL1 MCRS1 MDH2 MFF MIA2 MIA3 MIGA2 MINK1 MOSPD2 MRPL19 MRPL9 MRPS15 MRPS16 MRPS17 MRPS31 MSH6 MTDH MTFR1 MTFR2 MTHFD1L MTMR12 MTMR2 MTMR6 MTOR MTRES1 MTUS1 MVB12A MXRA7 MYO18A NBAS NDUFAF3 NDUFB4 NDUFV3 NEO1 NHS NMT2 NNT NOA1 NOS1AP NOTCH2 NRDC NSDHL NSFL1C NSUN2 NUCB1 NUDC NUDT9 NUMA1 NUP210 OCIAD1 OSBP OSBPL11 OSBPL3 OSBPL5 OSBPL6 OSBPL9 OXCT1 PACS2 PAK4 PARG PCYT1A PDE3B PDGFRA PDZD2 PDZD8 PFDN4 PGAM5 PGRMC1 PGRMC2 PHB2 PI4K2A PI4K2B PI4KA PIEZO1 PITPNM1 PJA2 PKD2 PKMYT1 PKN3 PLA2G4A PLEC PLEKHA3 PLPP6 PNPLA2 PNPLA6 PODXL2 POLDIP2 POLR1G POM121 POMT2 POU2F1 PPA2 PPHLN1 PPIB PRDM2 PRDX5 PRKCA PRKCD PRKCI PRKD1 PRKD2 PSEN1 PSEN2 PSMG1 PTCD3 PTDSS1 PTRH2 PWP1 PYCR2 QSOX2 RAB11FIP5 RAB1A RAB27A RAB29 RAB31 RAB3B RAB3GAP1 RAB3IL1 RAB7A RAB8A RAF1 RALA RALBP1 RANBP2 RB1CC1 RCN1 REEP1 REEP2 REEP3 REEP4 RELCH RER1 RIC1 RNF139 ROCK1 RPL13 RPL18 RPL24 RPL34 RPL4 RPLP0 RPS3 RPS3A RPS6 RPS6KA6 RPS8 RRAS2 RRBP1 RTN1 RTN3 RTN4 SAR1A SART1 SBF1 SCAMP2 SCAP SCD SCFD1 SCYL2 SDE2 SDF4 SEC16A SEC22B SEC24B SEC31A SEC61B SEC62 SEC63 SELENON SEMA4C SEMA4F SEPTIN2 SEPTIN6 SERINC1 SET SHISA3 SIPA1L3 SIRT1 SLC17A5 SLC25A1 SLC25A31 SLC25A46 SLC25A5 SLC30A1 SLC30A6 SLC35B2 SLC35G2 SLC35H1 SLC38A10 SLC39A6 SLC4A8 SLC7A11 SLC9A1 SMPD4 SNAP23 SNAPIN SNN SNPH SNTB2 SNX1 SNX17 SORT1 SPART SPAST SPG21 SQSTM1 SRC SRCAP SRP72 SRPRA SRPRB SSR1 SSR3 STBD1 STIM1 STIM2 STT3B STX10 STX16 STX1B STX4 STX7 STX8 STXBP5 SUCLA2 SUCO SYAP1 SYN3 SYNJ2BP SYTL4 SYVN1 TBC1D23 TBC1D5 TCP1 TECR TEX2 TFAM TFAP2C TGOLN2 TIMM29 TJAP1 TMCO1 TMEM115 TMEM214 TMF1 TMX1 TMX2 TNRC18 TOM1L1 TOMM20 TOMM22 TOMM70 TOR1AIP2 TPD52 TPPP TRAM1 TRAPPC10 TRAPPC12 TRAPPC14 TRAPPC9 TRIM3 TRIP10 TRIP11 TRIT1 TXNRD3 TYRO3 UBAC1 UBE2J1 UBQLN4 UBXN4 UBXN7 UFD1 UFL1 ULK1 USO1 USP15 USP32 USP6NL VAMP4 VAPA VAPB VAT1 VCP VCPIP1 VDAC1 VDAC2 VDAC3 VPS13A VPS13C WAPL WDR11 WDR44 WDR77 WFS1 YTHDC2 ZDHHC18 ZDHHC20 ZDHHC8 ZMYND8 ZNF148 ZNF622
Column: 12953_2024_234_MOESM2_ESM.xlsx-PHOSPHO_MASS_SPEC_STAT-Ensembl_Gene_ID

Genes (548): AATF ABCC5 ABCC6 ABI1 ACBD3 ACSM6 ADAM17 ADCY3 AFTPH AGTPBP1 AIFM1 AKAP1 AKAP10 ALDH18A1 ALDH4A1 ALKBH5 ALPL AMFR ANK3 ANKLE2 ANKRD27 AP1AR AP2A1 AP3B1 APBA1 APBA2 APBB2 APC ARCN1 ARFGAP1 ARFGEF1 ARFGEF2 ARGLU1 ARHGAP21 ARHGAP32 ARHGAP5 ARHGEF2 ARID4B ARMCX3 ARRB1 ASAP2 ASPH ATAD1 ATAD3A ATG2A ATG2B ATG9A ATL2 ATP10D ATP13A1 ATP1A1 ATP2B1 ATP5F1A ATP5F1C ATP7A ATP7B ATP8A1 AUP1 B4GALT1 BCKDK BCL2L13 BCL9 BET1 BET1L BICD1 BICD2 BIN1 BLOC1S3 BNIP3 BRSK1 BSG C1QBP C2CD2L CAMK2D CAMSAP2 CANX CASP2 CBARP CCDC78 CDK1 CDK5RAP2 CDS1 CDS2 CERS4 CFAP410 CHCHD3 CHCHD6 CHRM3 CIT CKAP4 CLASP1 CLASP2 CLCC1 CLCN5 CLINT1 CLPX CLSPN CMC2 CNST COL19A1 COL6A3 COPA COQ9 COX4I1 CPNE3 CTTN CTTNBP2 DAG1 DAPK2 DBNL DBT DCAF8 DDX21 DDX54 DENND4B DENND4C DGAT1 DIP2A DLGAP5 DLST DMXL2 DNAJA3 DNAJC1 DNAJC19 DNAJC5 DNM1L DNM2 DNMBP DOP1B EI24 EIF2AK3 ELAVL1 EMD ENTPD4 ERAL1 ERBIN ERMP1 ESCO2 ESYT1 ESYT2 ETFA EVA1A F2RL1 FA2H FAF1 FAM110B FAM8A1 FASN FBXO6 FDX1 FDXR FGD1 FGD6 FKBP4 FLNA FLVCR1 FMN2 FMNL3 FOXO1 FUNDC1 FUNDC2 FYN FZD6 GALNT2 GBF1 GCC2 GIT1 GJC1 GLCE GOLGA1 GOLGA2 GOLGA3 GOLGA5 GOLGB1 GOLM1 GOLPH3 GORASP1 GORASP2 GOSR1 GOT2 GPAM GPAT3 GPN1 GRAMD1A GRAMD1B GRSF1 HABP4 HACD3 HADHA HEBP2 HERC1 HID1 HLA-A HLA-B HLA-C HMGCR HS1BP3 HSP90AA1 HSPA4 HSPD1 HTT HUWE1 IGF2R IMMT INPPL1 ITGA5 ITGA8 ITGB4 ITM2A ITPR3 JAM3 JPH1 KCNK2 KGD4 KIF1C KIF20A KLC2 KLC3 KTN1 LBR LINGO1 LMTK2 LNPK LPCAT1 LPCAT2 LPGAT1 LRP1 LRPPRC LSG1 LTAP1 LYN MACO1 MARF1 MAVS MBOAT2 MBOAT7 MCL1 MCRS1 MDH2 MFF MIA2 MIA3 MIGA2 MINK1 MOSPD2 MRPL19 MRPL9 MRPS15 MRPS16 MRPS17 MRPS31 MSH6 MTDH MTFR1 MTFR2 MTHFD1L MTMR12 MTMR2 MTMR6 MTOR MTRES1 MTUS1 MVB12A MXRA7 MYO18A MYO19 NBAS NDUFAF3 NDUFB4 NDUFV3 NEO1 NHS NMT2 NNT NOA1 NOS1AP NOTCH2 NRDC NSDHL NSFL1C NSUN2 NUCB1 NUDC NUDT9 NUMA1 NUP210 OCIAD1 OSBP OSBPL11 OSBPL3 OSBPL5 OSBPL6 OSBPL9 OXCT1 PACS2 PAK4 PARG PCK2 PCYT1A PDE3B PDGFRA PDXDC1 PDZD2 PDZD8 PFDN4 PGAM5 PGRMC1 PGRMC2 PHB2 PI4K2A PI4K2B PI4KA PIEZO1 PITPNM1 PJA2 PKD2 PKMYT1 PKN3 PLA2G4A PLEC PLEKHA3 PLPP6 PNPLA2 PNPLA6 PODXL2 POLDIP2 POLR1G POM121 POMT2 POU2F1 PPA2 PPHLN1 PPIB PRDM2 PRDX5 PRKCA PRKCD PRKCI PRKD1 PRKD2 PSEN1 PSEN2 PSMG1 PTCD3 PTDSS1 PTRH2 PWP1 PYCR2 QSOX2 RAB11FIP5 RAB1A RAB27A RAB29 RAB31 RAB3B RAB3GAP1 RAB3IL1 RAB7A RAB8A RAF1 RALA RALBP1 RANBP2 RB1CC1 RCN1 REEP1 REEP2 REEP3 REEP4 RELCH RER1 RIC1 RNF139 ROCK1 RPL13 RPL18 RPL24 RPL34 RPL4 RPLP0 RPS3 RPS3A RPS6 RPS6KA6 RPS8 RRAS2 RRBP1 RTN1 RTN3 RTN4 SAR1A SART1 SBF1 SCAMP2 SCAMP3 SCAP SCD SCFD1 SCYL2 SDE2 SDF4 SEC16A SEC22B SEC24B SEC31A SEC61B SEC62 SEC63 SELENON SEMA4C SEMA4F SEPTIN2 SEPTIN5 SEPTIN6 SERINC1 SET SGPP1 SHISA3 SIPA1L3 SIRT1 SIRT2 SLC17A5 SLC25A1 SLC25A31 SLC25A46 SLC25A5 SLC2A4 SLC30A1 SLC30A6 SLC35B2 SLC35G2 SLC35H1 SLC38A10 SLC39A6 SLC4A8 SLC7A11 SLC9A1 SMPD4 SNAP23 SNAPIN SNN SNPH SNTB2 SNX1 SNX17 SORT1 SPART SPAST SPG21 SQSTM1 SRC SRCAP SRP72 SRPRA SRPRB SSR1 SSR3 STBD1 STIM1 STIM2 STT3B STX10 STX16 STX1B STX4 STX7 STX8 STXBP5 SUCLA2 SUCO SYAP1 SYN3 SYNJ2BP SYNRG SYTL4 SYVN1 TBC1D23 TBC1D5 TCP1 TECR TEX2 TFAM TFAP2C TGOLN2 TIMM29 TJAP1 TMCO1 TMEM115 TMEM214 TMF1 TMX1 TMX2 TNRC18 TOM1L1 TOMM20 TOMM22 TOMM70 TOR1AIP2 TPBG TPD52 TPPP TRAM1 TRAPPC10 TRAPPC12 TRAPPC14 TRAPPC9 TRIM3 TRIP10 TRIP11 TRIT1 TTYH1 TXNRD3 TYRO3 UBAC1 UBE2J1 UBQLN4 UBXN4 UBXN7 UFD1 UFL1 ULK1 USO1 USP15 USP32 USP6NL VAMP4 VAPA VAPB VAT1 VCP VCPIP1 VDAC1 VDAC2 VDAC3 VPS13A VPS13C WAPL WDR11 WDR44 WDR77 WFS1 YTHDC2 ZDHHC18 ZDHHC20 ZDHHC8 ZMYND8 ZNF148 ZNF622
Column: 12953_2024_234_MOESM2_ESM.xlsx-PHOSPHO_MASS_SPEC_STAT-Gene_Symbol

Genes (1352): AARS1 AARS2 AASS ABCB10 ABCB7 ABCB8 ABCD1 ABCE1 ABHD10 ABHD11 ABHD12 ABI1 ACAA2 ACAD10 ACAD11 ACAD8 ACAD9 ACADM ACADS ACADSB ACADVL ACAT1 ACAT2 ACBD3 ACO1 ACOT13 ACOT9 ACSF2 ACSL3 ACSL4 ACSS1 ADAM10 ADCK1 ADH5 ADPGK ADSS2 AFG2A AFG3L2 AGA AGL AGPAT2 AGPAT4 AGTRAP AHCYL1 AHSA1 AIFM1 AIMP1 AK2 AK3 AK4 AKAP1 AKR7A2 ALAS1 ALDH18A1 ALDH3A2 ALDH4A1 ALDH5A1 ALDH6A1 ALDH7A1 ALG1 ALG12 ALG2 ALG3 ALG5 ALPL ANK3 ANKLE2 ANP32A ANPEP ANXA6 ANXA7 AP1G1 AP1M1 AP2A1 AP3B1 AP3D1 AP3M2 APC APEX1 APLP2 APOE APOL2 APOO APOOL APP ARCN1 ARF3 ARF4 ARF6 ARG2 ARGLU1 ARHGEF2 ARL2 ARL6IP5 ARMC1 ARMC10 ARMCX3 ARSK ASAP2 ASPH ASPSCR1 ASS1 ATAD3A ATAD3B ATL1 ATL2 ATL3 ATP13A1 ATP13A2 ATP1A1 ATP2A2 ATP2B1 ATP2C1 ATP5F1A ATP5F1B ATP5F1C ATP5F1D ATP5MC1 ATP5ME ATP5MJ ATP5MK ATP5PB ATP5PD ATP5PF ATP5PO ATP6AP1 ATP6AP2 ATP6V1A ATP7A ATPAF1 ATPAF2 AUH AUP1 B3GALT6 B3GAT3 B4GALT3 B4GAT1 BAX BBC3 BCAP31 BCAT1 BCAT2 BCKDHB BCKDK BCL2L13 BCS1L BET1 BICD1 BICD2 BNIP1 BNIP3L BOLA3 BPHL BPNT2 BRI3BP BSG BST2 C1QBP C2CD2L CA5B CALM3 CALR CALU CAMK2D CAMLG CAND1 CAPN1 CAPN2 CARD19 CARS2 CAVIN1 CBR4 CCAR2 CCDC47 CCDC51 CCDC90B CDC42 CDH2 CDK1 CDK16 CDK5RAP1 CDK5RAP2 CDS2 CERS1 CERS2 CHCHD1 CHCHD2 CHCHD3 CHCHD4 CHCHD6 CHDH CHID1 CHP1 CHPT1 CHST14 CHSY1 CISD1 CISD2 CIT CKAP4 CKB CLASP1 CLASP2 CLCN5 CLGN CLIC4 CLINT1 CLN5 CLPB CLPP CLPX CLTA CLTB CLTC CLYBL CMC1 CMC2 CNBP CNIH4 CNP CNPY2 CNPY3 COA1 COA6 COA7 COG5 COL2A1 COLGALT1 COPA COPB1 COPB2 COPE COPG1 COPG2 COPS4 COPZ1 COQ2 COQ3 COQ5 COQ6 COQ7 COQ8A COQ8B COQ9 COX15 COX17 COX18 COX20 COX4I1 COX5A COX5B COX6A1 COX6B1 COX6C COX7A2 COX7A2L COX7B COX7C COXFA4 CPNE3 CPOX CPT1A CPT2 CRABP2 CRAT CRELD2 CRTAP CS CSDE1 CST3 CTSA CTSC CTSL CTSZ CUL3 CUX1 CXADR CYB5R1 CYB5R3 CYBC1 CYC1 CYP2S1 CYP51A1 CYRIB D2HGDH DAD1 DAG1 DAP3 DARS2 DBT DCPS DCTPP1 DDOST DDRGK1 DDX1 DDX21 DDX28 DDX54 DECR1 DEGS1 DGLUCY DHCR7 DHFR DHODH DHRS7 DHTKD1 DHX30 DHX32 DHX9 DIABLO DIAPH2 DIPK2A DLAT DLD DLST DMAC2 DMAC2L DNAJA1 DNAJB11 DNAJB12 DNAJC10 DNAJC11 DNAJC19 DNAJC3 DNAJC5 DNM1L DNM2 DOP1B DPAGT1 DPM3 DPP7 DST DTYMK DYNC2H1 DYNLL1 DYNLT1 EARS2 EBP ECHS1 ECI1 ECI2 ECSIT EHD4 EIF3A EIF5A ELAC2 ELAVL1 EMC1 EMC2 EMC3 EMC7 EMC8 EMD EPHX1 ERAL1 ERAP1 ERG28 ERGIC1 ERGIC2 ERGIC3 ERLEC1 ERLIN1 ERLIN2 ERMP1 ERO1A ERP29 ERP44 ESYT1 ESYT2 ETFA ETFB ETFDH ETHE1 EXD2 EXOG EXTL3 F7 FADS2 FAF2 FAHD1 FAM162A FAM20B FAM3C FARS2 FASN FASTKD1 FASTKD2 FASTKD4 FASTKD5 FDFT1 FDX1 FDX2 FDXR FECH FEN1 FH FIBP FIS1 FKBP10 FKBP14 FKBP1A FKBP2 FKBP4 FKBP7 FKBP8 FKBP9 FLAD1 FLNA FN1 FNDC3A FOXRED1 FSTL1 FUCA2 FUNDC2 FUT8 FXN GABARAPL2 GADD45GIP1 GALNT2 GALNT4 GALNT7 GANAB GARS1 GATB GATM GBF1 GCAT GCC2 GCDH GDAP1 GDI1 GDI2 GDPD1 GET3 GFER GFM1 GFM2 GGA2 GHITM GIGYF2 GIPC1 GIT1 GK GLB1 GLCE GLG1 GLIPR2 GLOD4 GLRX5 GLS GLT8D1 GLUD1 GLUL GNAI3 GNAQ GNAS GNAZ GNPAT GOLGA1 GOLGA2 GOLGA3 GOLGA4 GOLGA5 GOLGB1 GOLIM4 GOLM1 GOLM2 GOLPH3 GOLT1B GORASP2 GOSR1 GOT2 GPAA1 GPAT3 GPC4 GPD2 GPHRB GPR107 GPT2 GPX7 GRAMD1A GRB2 GRPEL1 GRPEL2 GRSF1 GSK3A GSK3B GSR GSTK1 GSTZ1 GTPBP10 GTPBP3 GUF1 H6PD HACD2 HACD3 HACL2 HADH HADHA HADHB HAX1 HCCS HDHD5 HEATR1 HEMK1 HIBADH HIBCH HINT2 HIP1 HIP1R HK1 HK2 HLA-B HM13 HMGB1 HMGCL HOOK3 HS2ST1 HSD17B10 HSD17B11 HSD17B12 HSD17B7 HSDL1 HSDL2 HSP90AA1 HSP90B1 HSPA4 HSPA5 HSPA9 HSPD1 HSPE1 HTRA2 HUWE1 IARS2 IBA57 ICMT IDE IDH1 IDH2 IDH3A IDH3B IDH3G IER3IP1 IGF2R IKBIP ILF3 IMMT ISCA1 ISCU IST1 ITM2A ITPR1 ITPR2 ITPR3 IVD JAGN1 JAM3 KARS1 KDELR1 KDELR2 KIAA0319L KIF20A KPNA2 KPNB1 KTN1 KYAT3 L2HGDH LACTB LACTB2 LAMB1 LAMB2 LAMC1 LAMP1 LAMP2 LAP3 LARS2 LBR LCLAT1 LETM1 LETMD1 LGALS1 LGALS3 LIG3 LMAN1 LMAN2 LMAN2L LMBRD1 LMF1 LNPK LONP1 LPCAT1 LPGAT1 LRP1 LRPAP1 LRPPRC LRRC59 LRRC8D LSG1 LSS LYN LYRM4 LYRM7 M6PR MACO1 MAGT1 MAIP1 MALSU1 MAN1A1 MAN2A1 MANEA MANF MAOA MAP1LC3B MAP2K1 MAP2K2 MAPK1 MAPRE1 MARCHF5 MARS2 MAVS MBLAC2 MBOAT2 MCAT MCCC1 MCCC2 MCEE MCFD2 MCU MCUB MCUR1 MDH2 ME1 ME2 MECR MELTF MESD METTL13 METTL15 METTL17 MFF MFN1 MFN2 MGAT2 MGME1 MGST1 MGST3 MIA2 MIA3 MICOS10 MICOS13 MICU1 MICU2 MIMS1 MIMS2 MINPP1 MIPEP MIX23 MLEC MLYCD MMAB MMGT1 MMUT MOGS MOSPD2 MPC2 MPST MRM3 MRPL1 MRPL10 MRPL11 MRPL12 MRPL13 MRPL14 MRPL15 MRPL16 MRPL17 MRPL18 MRPL19 MRPL2 MRPL20 MRPL21 MRPL22 MRPL24 MRPL3 MRPL30 MRPL32 MRPL33 MRPL34 MRPL35 MRPL37 MRPL38 MRPL39 MRPL4 MRPL40 MRPL41 MRPL42 MRPL43 MRPL44 MRPL45 MRPL46 MRPL47 MRPL48 MRPL49 MRPL50 MRPL51 MRPL52 MRPL53 MRPL54 MRPL55 MRPL57 MRPL58 MRPL9 MRPS10 MRPS11 MRPS14 MRPS15 MRPS16 MRPS17 MRPS18A MRPS2 MRPS21 MRPS22 MRPS23 MRPS25 MRPS26 MRPS27 MRPS28 MRPS30 MRPS31 MRPS33 MRPS34 MRPS35 MRPS5 MRPS6 MRPS7 MRPS9 MRRF MRS2 MSH6 MSMO1 MSRB2 MTARC1 MTCH1 MTDH MTERF3 MTERF4 MTFMT MTFP1 MTFR1 MTFR1L MTHFD1L MTHFD2 MTIF2 MTO1 MTOR MTPAP MTRES1 MTRF1L MTX1 MTX2 MXRA7 MYDGF MYO18A NAA25 NADK2 NARS2 NBAS NCBP1 NCK2 NCLN NCSTN NDUFA1 NDUFA10 NDUFA11 NDUFA12 NDUFA13 NDUFA2 NDUFA5 NDUFA7 NDUFA8 NDUFA9 NDUFAB1 NDUFAF2 NDUFAF3 NDUFAF4 NDUFAF6 NDUFAF7 NDUFB1 NDUFB10 NDUFB11 NDUFB4 NDUFB5 NDUFB6 NDUFB7 NDUFB8 NDUFB9 NDUFC2 NDUFS2 NDUFS4 NDUFS6 NDUFS7 NDUFS8 NDUFV1 NDUFV3 NENF NFS1 NFU1 NIF3L1 NIPSNAP1 NIPSNAP2 NIPSNAP3A NLN NLRX1 NME4 NMT1 NNT NOA1 NOC3L NOL7 NOTCH1 NOTCH2 NPC1 NPLOC4 NRAS NRDC NSDHL NSFL1C NSUN2 NUBPL NUCB1 NUCB2 NUDC NUDT6 NUDT9 NUMA1 NUP210 OAT OCIAD1 OCIAD2 OCRL OGDH OGDHL OGT OMA1 OPA1 OPA3 OS9 OSBP OSBPL11 OSBPL8 OSBPL9 OSGEPL1 OSTC OXCT1 OXSM P3H1 P4HA1 P4HA2 P4HB PAK4 PALS1 PANX1 PARK7 PARP1 PARP16 PARS2 PC PCCA PDCD10 PDCD6 PDCD6IP PDE12 PDF PDHA1 PDHB PDHX PDIA3 PDIA4 PDIA5 PDIA6 PDK1 PDK3 PDP1 PDPR PDSS2 PEF1 PEX11B PEX3 PFDN2 PGAM5 PGRMC1 PGRMC2 PGS1 PHB1 PHB2 PHYH PI4K2A PI4KA PICALM PIGK PIGS PIGT PIGU PIN4 PISD PITPNB PITRM1 PKM PKMYT1 PLD3 PLD6 PLEC PLIN3 PLOD1 PLOD2 PLOD3 PLP2 PMPCA PMPCB PNKD PNKP PNPT1 POFUT1 POFUT2 POGLUT1 POGLUT2 POGLUT3 POLDIP2 POLG POLG2 POLRMT POMGNT1 POMGNT2 POR PPA2 PPIB PPIF PPOX PPP1CC PPP2CA PPP2R1A PPP3CA PPT1 PRDX3 PRDX4 PRDX5 PRDX6 PREPL PRKCD PRKCI PRKCSH PRMT5 PRODH PRORP PRRC1 PSEN1 PSMB4 PTCD2 PTCD3 PTDSS1 PTGES2 PTGFRN PTPN1 PTPRS PTRH2 PUS1 PYCR1 PYCR2 PYURF QARS1 QPCTL QRSL1 QSOX2 QTRT2 RAB10 RAB11B RAB13 RAB14 RAB18 RAB1A RAB1B RAB21 RAB2A RAB2B RAB35 RAB3B RAB3D RAB3GAP1 RAB3GAP2 RAB5A RAB5B RAB6A RAB6B RAB7A RAB8A RAB9A RAC1 RACK1 RAF1 RALA RANBP2 RAP1GDS1 RARS2 RCN1 RCN2 RCN3 RDH10 RDH11 RDH14 REEP4 REEP5 RER1 RETSAT RFT1 RGS19 RHBDD2 RHEB RHOA RHOG RHOT1 RHOT2 RIDA RIPK1 RMDN3 RMND1 RNF170 RP2 RPL10 RPL13 RPL18 RPL21 RPL24 RPL27 RPL27A RPL34 RPL36A RPL36AL RPL4 RPL5 RPL6 RPLP0 RPN1 RPN2 RPS12 RPS21 RPS23 RPS26 RPS29 RPS3 RPS3A RPS6 RPS7 RPS8 RPUSD3 RRAS2 RRBP1 RSAD1 RTCB RTN3 RTN4 RTN4IP1 RYR3 S100A10 SACS SAMM50 SAR1A SAR1B SART1 SCAMP2 SCD SCFD1 SCO2 SCP2 SCYL2 SDE2 SDF2L1 SDF4 SDHA SDHAF4 SDHB SDHC SDHD SEC11A SEC13 SEC23A SEC23IP SEC24A SEC24B SEC24C SEC31A SEC61A1 SEC61B SEC62 SEC63 SEL1L SELENOI SELENON SELENOO SELENOT SEPTIN2 SEPTIN6 SEPTIN8 SERPINB9 SERPINH1 SET SFXN1 SFXN4 SFXN5 SGPL1 SH3GLB1 SHMT2 SIGMAR1 SIL1 SIRT3 SIRT5 SLC25A1 SLC25A10 SLC25A11 SLC25A12 SLC25A13 SLC25A14 SLC25A15 SLC25A16 SLC25A19 SLC25A20 SLC25A22 SLC25A3 SLC25A32 SLC25A33 SLC25A4 SLC25A40 SLC25A5 SLC25A6 SLC27A2 SLC27A4 SLC2A1 SLC30A5 SLC30A9 SLC35B2 SLC35E1 SLC35F6 SLC38A10 SLC39A6 SLC44A1 SLC7A11 SLIRP SMPD4 SNAP23 SNTB2 SNX1 SOAT1 SORL1 SORT1 SPART SPCS1 SPCS2 SPCS3 SPNS1 SPPL2A SPTLC1 SPTLC2 SQLE SQOR SRC SRI SRP54 SRP68 SRP72 SRP9 SRPRA SRPRB SSR1 SSR3 SSR4 STAR STAU1 STIM1 STIP1 STOM STOML2 STT3A STT3B STUB1 STX12 STX16 STX4 STX5 STX7 STX8 STXBP1 SUCLA2 SUCLG1 SUCLG2 SUMF2 SUOX SUPV3L1 SYAP1 SYNCRIP SYNE2 SYNJ2BP-COX16 SYPL1 SYTL4 SYVN1 TACO1 TAMM41 TARS2 TBL2 TCP1 TECR TEFM TEX2 TFAM TFB1M TFB2M TFG TFRC TIMM10 TIMM13 TIMM21 TIMM23 TIMM29 TIMM44 TIMM50 TIMM8A TIMM9 TIMMDC1 TKT TM9SF2 TMCO1 TMED10 TMED2 TMED3 TMED4 TMED5 TMED7-TICAM2 TMED9 TMEM109 TMEM11 TMEM115 TMEM126A TMEM165 TMEM177 TMEM214 TMEM223 TMEM33 TMEM41B TMEM43 TMEM65 TMEM70 TMEM97 TMF1 TMLHE TMTC3 TMX1 TMX2 TMX3 TOMM20 TOMM22 TOMM34 TOMM40 TOMM40L TOMM5 TOMM70 TOR1AIP2 TPP1 TRAM1 TRAP1 TRAPPC3 TRAPPC9 TRIP10 TRIP11 TRMT10C TRMT61B TRNT1 TRUB2 TSFM TSN TSPO TST TTC19 TUFM TXN2 TXNDC12 TXNDC5 TXNRD2 UBA1 UBA5 UBAC2 UBE2G2 UBQLN1 UBXN1 UBXN4 UCHL1 UFD1 UFL1 UFM1 UGGT1 UNC45A UNC93B1 UQCC1 UQCC2 UQCC3 UQCC6 UQCR10 UQCR11 UQCRB UQCRC1 UQCRC2 UQCRFS1 UQCRH UQCRQ USO1 UXS1 VAMP2 VAMP3 VAMP7 VAPA VAPB VAT1 VCP VDAC1 VDAC2 VDAC3 VKORC1L1 VMP1 VPS13A VPS13C VPS51 VRK1 VRK2 VTI1B VWA8 WARS2 WASHC5 WDR11 WFS1 XPNPEP3 XXYLT1 YARS2 YIF1B YIPF3 YIPF4 YIPF5 YKT6 YME1L1 YTHDC2 ZDHHC13 ZFPL1 ZMPSTE24 ZNF217 ZNF622 ZW10
Column: 12953_2024_234_MOESM2_ESM.xlsx-NON-PHOSPHO_MASS_SPEC_STAT-Ensembl_Gene_ID

Genes (1416): AARS1 AARS2 AASS AATF ABCB10 ABCB7 ABCB8 ABCD1 ABCE1 ABHD10 ABHD11 ABHD12 ABI1 ACAA2 ACAD10 ACAD11 ACAD8 ACAD9 ACADM ACADS ACADSB ACADVL ACAT1 ACAT2 ACBD3 ACO1 ACOT13 ACOT9 ACSF2 ACSL3 ACSL4 ACSS1 ADAM10 ADCK1 ADH5 ADPGK ADSS2 AFG2A AFG3L2 AGA AGK AGL AGPAT1 AGPAT2 AGPAT4 AGPAT5 AGTRAP AHCYL1 AHSA1 AIFM1 AIMP1 AK2 AK3 AK4 AKAP1 AKR7A2 ALAS1 ALDH18A1 ALDH3A2 ALDH4A1 ALDH5A1 ALDH6A1 ALDH7A1 ALG1 ALG12 ALG2 ALG3 ALG5 ALPL ANK3 ANKLE2 ANP32A ANPEP ANXA6 ANXA7 AP1G1 AP1M1 AP2A1 AP3B1 AP3D1 AP3M2 APC APEX1 APLP2 APOE APOL2 APOO APOOL APP ARCN1 ARF3 ARF4 ARF6 ARG2 ARGLU1 ARHGEF2 ARL2 ARL6IP5 ARMC1 ARMC10 ARMCX3 ARSK ASAP2 ASPH ASPSCR1 ASS1 ATAD1 ATAD3A ATAD3B ATL1 ATL2 ATL3 ATP13A1 ATP13A2 ATP1A1 ATP2A2 ATP2B1 ATP2C1 ATP5F1A ATP5F1B ATP5F1C ATP5F1D ATP5IF1 ATP5MC1 ATP5ME ATP5MJ ATP5MK ATP5PB ATP5PD ATP5PF ATP5PO ATP6AP1 ATP6AP2 ATP6V1A ATP7A ATPAF1 ATPAF2 AUH AUP1 B3GALT6 B3GAT3 B4GALT3 B4GAT1 BAX BBC3 BCAP31 BCAT1 BCAT2 BCKDHB BCKDK BCL2L13 BCS1L BDH1 BET1 BICD1 BICD2 BNIP1 BNIP3L BOLA3 BPHL BPNT2 BRI3BP BSG BST2 C1QBP C2CD2L CA5B CALM3 CALR CALU CAMK2D CAMLG CAND1 CANX CAPN1 CAPN2 CARD19 CARS2 CAVIN1 CBR4 CCAR2 CCDC47 CCDC51 CCDC90B CDC42 CDH2 CDK1 CDK16 CDK5RAP1 CDK5RAP2 CDS2 CERS1 CERS2 CHCHD1 CHCHD2 CHCHD3 CHCHD4 CHCHD6 CHDH CHID1 CHP1 CHPT1 CHST14 CHSY1 CISD1 CISD2 CIT CKAP4 CKB CLASP1 CLASP2 CLCN5 CLGN CLIC1 CLIC4 CLINT1 CLN5 CLPB CLPP CLPX CLTA CLTB CLTC CLYBL CMC1 CMC2 CNBP CNIH4 CNP CNPY2 CNPY3 COA1 COA6 COA7 COG5 COL2A1 COLGALT1 COPA COPB1 COPB2 COPE COPG1 COPG2 COPS4 COPZ1 COQ2 COQ3 COQ5 COQ6 COQ7 COQ8A COQ8B COQ9 COX15 COX17 COX18 COX20 COX4I1 COX5A COX5B COX6A1 COX6B1 COX6C COX7A2 COX7A2L COX7B COX7C COXFA4 CPNE3 CPOX CPT1A CPT2 CRABP2 CRAT CRELD2 CRTAP CS CSDE1 CST3 CTSA CTSC CTSL CTSZ CTTN CUL3 CUX1 CXADR CYB5R1 CYB5R3 CYBC1 CYC1 CYP2S1 CYP51A1 CYRIB D2HGDH DAD1 DAG1 DAP3 DARS2 DBT DCPS DCTPP1 DDAH2 DDOST DDRGK1 DDX1 DDX21 DDX28 DDX54 DECR1 DEGS1 DGLUCY DHCR7 DHFR DHODH DHRS1 DHRS4 DHRS7 DHTKD1 DHX30 DHX32 DHX9 DIABLO DIAPH2 DIPK2A DLAT DLD DLST DMAC2 DMAC2L DNAJA1 DNAJA3 DNAJB11 DNAJB12 DNAJC10 DNAJC11 DNAJC19 DNAJC3 DNAJC5 DNM1L DNM2 DOP1B DPAGT1 DPM3 DPP7 DST DTYMK DYNC2H1 DYNLL1 DYNLT1 EARS2 EBP ECH1 ECHS1 ECI1 ECI2 ECSIT EHD4 EIF3A EIF5A ELAC2 ELAVL1 EMC1 EMC2 EMC3 EMC7 EMC8 EMD EPHX1 ERAL1 ERAP1 ERG28 ERGIC1 ERGIC2 ERGIC3 ERLEC1 ERLIN1 ERLIN2 ERMP1 ERO1A ERP29 ERP44 ESYT1 ESYT2 ETFA ETFB ETFDH ETHE1 EXD2 EXOG EXTL3 F7 FADS2 FAF2 FAHD1 FAM162A FAM20B FAM3C FARS2 FASN FASTKD1 FASTKD2 FASTKD4 FASTKD5 FDFT1 FDX1 FDX2 FDXR FECH FEN1 FH FIBP FIS1 FKBP10 FKBP14 FKBP1A FKBP2 FKBP4 FKBP7 FKBP8 FKBP9 FLAD1 FLNA FN1 FNDC3A FOXRED1 FSTL1 FUCA2 FUNDC2 FUT8 FXN GABARAPL2 GADD45GIP1 GALNT2 GALNT4 GALNT7 GANAB GARS1 GATB GATM GBF1 GCAT GCC2 GCDH GDAP1 GDI1 GDI2 GDPD1 GET3 GFER GFM1 GFM2 GGA2 GHITM GIGYF2 GIPC1 GIT1 GK GLB1 GLCE GLG1 GLIPR2 GLOD4 GLRX5 GLS GLT8D1 GLUD1 GLUD2 GLUL GNAI3 GNAQ GNAS GNAZ GNPAT GOLGA1 GOLGA2 GOLGA3 GOLGA4 GOLGA5 GOLGB1 GOLIM4 GOLM1 GOLM2 GOLPH3 GOLT1B GORASP2 GOSR1 GOT2 GPAA1 GPAT3 GPC4 GPD2 GPHRB GPR107 GPT2 GPX7 GRAMD1A GRB2 GRPEL1 GRPEL2 GRSF1 GSK3A GSK3B GSR GSTK1 GSTZ1 GTPBP10 GTPBP3 GUF1 H6PD HACD2 HACD3 HACL2 HADH HADHA HADHB HAX1 HCCS HDHD5 HEATR1 HEMK1 HIBADH HIBCH HINT2 HIP1 HIP1R HK1 HK2 HLA-A HLA-B HLA-C HM13 HMGB1 HMGCL HNRNPR HOOK3 HS2ST1 HSD17B10 HSD17B11 HSD17B12 HSD17B7 HSD17B8 HSDL1 HSDL2 HSP90AA1 HSP90B1 HSPA4 HSPA5 HSPA9 HSPD1 HSPE1 HTRA2 HUWE1 HYOU1 IARS2 IBA57 ICMT IDE IDH1 IDH2 IDH3A IDH3B IDH3G IER3IP1 IGF2R IKBIP ILF3 IMMT ISCA1 ISCU IST1 ITM2A ITPR1 ITPR2 ITPR3 IVD JAGN1 JAM3 KARS1 KDELR1 KDELR2 KGD4 KIAA0319L KIF20A KPNA2 KPNB1 KTN1 KYAT3 L2HGDH LACTB LACTB2 LAMB1 LAMB2 LAMC1 LAMP1 LAMP2 LAP3 LARS2 LBR LCLAT1 LETM1 LETMD1 LGALS1 LGALS3 LIG3 LLGL1 LMAN1 LMAN2 LMAN2L LMBRD1 LMF1 LNPK LONP1 LPCAT1 LPGAT1 LRP1 LRPAP1 LRPPRC LRRC59 LRRC8D LSG1 LSS LYN LYRM4 LYRM7 M6PR MACO1 MAGT1 MAIP1 MALSU1 MAN1A1 MAN2A1 MANEA MANF MAOA MAP1LC3B MAP2K1 MAP2K2 MAPK1 MAPRE1 MARCHF5 MARS2 MAVS MBLAC2 MBOAT2 MBOAT7 MCAT MCCC1 MCCC2 MCEE MCFD2 MCU MCUB MCUR1 MDH2 ME1 ME2 MECR MELTF MESD METTL13 METTL15 METTL17 MFF MFN1 MFN2 MGAT2 MGME1 MGST1 MGST3 MIA2 MIA3 MICOS10 MICOS13 MICU1 MICU2 MIEF1 MIMS1 MIMS2 MINPP1 MIPEP MIX23 MLEC MLYCD MMAB MMGT1 MMUT MOGS MOSPD2 MPC2 MPST MRM1 MRM3 MRPL1 MRPL10 MRPL11 MRPL12 MRPL13 MRPL14 MRPL15 MRPL16 MRPL17 MRPL18 MRPL19 MRPL2 MRPL20 MRPL21 MRPL22 MRPL23 MRPL24 MRPL3 MRPL30 MRPL32 MRPL33 MRPL34 MRPL35 MRPL37 MRPL38 MRPL39 MRPL4 MRPL40 MRPL41 MRPL42 MRPL43 MRPL44 MRPL45 MRPL46 MRPL47 MRPL48 MRPL49 MRPL50 MRPL51 MRPL52 MRPL53 MRPL54 MRPL55 MRPL57 MRPL58 MRPL9 MRPS10 MRPS11 MRPS14 MRPS15 MRPS16 MRPS17 MRPS18A MRPS18B MRPS2 MRPS21 MRPS22 MRPS23 MRPS25 MRPS26 MRPS27 MRPS28 MRPS30 MRPS31 MRPS33 MRPS34 MRPS35 MRPS5 MRPS6 MRPS7 MRPS9 MRRF MRS2 MSH6 MSMO1 MSRB2 MT-ATP6 MT-ATP8 MT-CO1 MT-CO2 MT-CO3 MT-ND1 MT-ND2 MT-ND4 MT-ND5 MT-ND6 MTARC1 MTCH1 MTCH2 MTDH MTERF3 MTERF4 MTFMT MTFP1 MTFR1 MTFR1L MTHFD1L MTHFD2 MTIF2 MTO1 MTOR MTPAP MTRES1 MTRF1L MTX1 MTX2 MXRA7 MYDGF MYO18A MYO19 NAA25 NADK2 NARS2 NBAS NCBP1 NCK2 NCLN NCSTN NDUFA1 NDUFA10 NDUFA11 NDUFA12 NDUFA13 NDUFA2 NDUFA3 NDUFA5 NDUFA6 NDUFA7 NDUFA8 NDUFA9 NDUFAB1 NDUFAF2 NDUFAF3 NDUFAF4 NDUFAF6 NDUFAF7 NDUFB1 NDUFB10 NDUFB11 NDUFB4 NDUFB5 NDUFB6 NDUFB7 NDUFB8 NDUFB9 NDUFC2 NDUFS1 NDUFS2 NDUFS3 NDUFS4 NDUFS6 NDUFS7 NDUFS8 NDUFV1 NDUFV3 NENF NFS1 NFU1 NIF3L1 NIPSNAP1 NIPSNAP2 NIPSNAP3A NLN NLRX1 NME4 NMT1 NNT NOA1 NOC3L NOL7 NOTCH1 NOTCH2 NPC1 NPLOC4 NRAS NRDC NSDHL NSF NSFL1C NSUN2 NUBPL NUCB1 NUCB2 NUDC NUDT6 NUDT9 NUMA1 NUP210 OAT OCIAD1 OCIAD2 OCRL OGDH OGDHL OGT OMA1 OPA1 OPA3 OS9 OSBP OSBPL11 OSBPL8 OSBPL9 OSGEPL1 OSTC OXCT1 OXSM P3H1 P4HA1 P4HA2 P4HB PAK4 PALS1 PAM16 PANX1 PARK7 PARP1 PARP16 PARS2 PC PCCA PCK2 PDCD10 PDCD6 PDCD6IP PDE12 PDF PDHA1 PDHB PDHX PDIA3 PDIA4 PDIA5 PDIA6 PDK1 PDK3 PDP1 PDPR PDSS2 PDXDC1 PEF1 PEX11B PEX3 PFDN2 PGAM5 PGRMC1 PGRMC2 PGS1 PHB1 PHB2 PHYH PI4K2A PI4KA PICALM PIGK PIGS PIGT PIGU PIN4 PISD PITPNB PITRM1 PKM PKMYT1 PLD3 PLD6 PLEC PLIN3 PLOD1 PLOD2 PLOD3 PLP2 PMPCA PMPCB PNKD PNKP PNPT1 POFUT1 POFUT2 POGLUT1 POGLUT2 POGLUT3 POLDIP2 POLG POLG2 POLRMT POMGNT1 POMGNT2 POR POU5F1 PPA2 PPIB PPIF PPOX PPP1CC PPP2CA PPP2R1A PPP3CA PPT1 PRDX3 PRDX4 PRDX5 PRDX6 PREPL PRKACA PRKCD PRKCI PRKCSH PRMT5 PRODH PRORP PRRC1 PSEN1 PSMB4 PTCD2 PTCD3 PTDSS1 PTGES2 PTGFRN PTPMT1 PTPN1 PTPRS PTRH2 PUS1 PYCR1 PYCR2 PYURF QARS1 QPCTL QRSL1 QSOX2 QTRT2 RAB10 RAB11B RAB13 RAB14 RAB18 RAB1A RAB1B RAB21 RAB2A RAB2B RAB35 RAB3B RAB3D RAB3GAP1 RAB3GAP2 RAB5A RAB5B RAB6A RAB6B RAB7A RAB8A RAB9A RAC1 RACK1 RAF1 RALA RANBP2 RAP1GDS1 RARS2 RCN1 RCN2 RCN3 RDH10 RDH11 RDH13 RDH14 REEP4 REEP5 RER1 RETSAT RFT1 RGS19 RHBDD2 RHEB RHOA RHOG RHOT1 RHOT2 RIDA RIPK1 RMDN3 RMND1 RNF170 RP2 RPL10 RPL13 RPL18 RPL21 RPL24 RPL27 RPL27A RPL34 RPL36A RPL36AL RPL4 RPL5 RPL6 RPLP0 RPN1 RPN2 RPS12 RPS21 RPS23 RPS26 RPS29 RPS3 RPS3A RPS6 RPS7 RPS8 RPUSD3 RRAS2 RRBP1 RSAD1 RTCB RTN3 RTN4 RTN4IP1 RYR3 S100A10 SACS SAMM50 SAR1A SAR1B SART1 SCAMP2 SCAMP3 SCD SCFD1 SCO2 SCP2 SCYL2 SDE2 SDF2L1 SDF4 SDHA SDHAF4 SDHB SDHC SDHD SEC11A SEC13 SEC23A SEC23IP SEC24A SEC24B SEC24C SEC31A SEC61A1 SEC61B SEC62 SEC63 SEL1L SELENOI SELENON SELENOO SELENOT SEPTIN2 SEPTIN6 SEPTIN8 SERPINB9 SERPINH1 SET SFXN1 SFXN4 SFXN5 SGPL1 SH3GLB1 SHMT2 SIGMAR1 SIL1 SIRT3 SIRT5 SLC25A1 SLC25A10 SLC25A11 SLC25A12 SLC25A13 SLC25A14 SLC25A15 SLC25A16 SLC25A19 SLC25A20 SLC25A22 SLC25A24 SLC25A26 SLC25A3 SLC25A32 SLC25A33 SLC25A4 SLC25A40 SLC25A5 SLC25A6 SLC27A2 SLC27A4 SLC2A1 SLC30A5 SLC30A9 SLC35B2 SLC35E1 SLC35F6 SLC38A10 SLC39A6 SLC44A1 SLC7A11 SLIRP SMPD4 SNAP23 SNTB2 SNX1 SOAT1 SOD2 SORL1 SORT1 SPART SPCS1 SPCS2 SPCS3 SPNS1 SPPL2A SPTLC1 SPTLC2 SQLE SQOR SRC SRI SRP54 SRP68 SRP72 SRP9 SRPRA SRPRB SSBP1 SSR1 SSR3 SSR4 STAR STAU1 STIM1 STIP1 STOM STOML2 STT3A STT3B STUB1 STX12 STX16 STX4 STX5 STX7 STX8 STXBP1 SUCLA2 SUCLG1 SUCLG2 SUMF2 SUOX SUPV3L1 SURF1 SURF4 SYAP1 SYNCRIP SYNE2 SYNJ2BP-COX16 SYPL1 SYTL4 SYVN1 TACO1 TAMM41 TAP2 TARS2 TBL2 TCP1 TECR TEFM TEX2 TFAM TFB1M TFB2M TFG TFRC TIMM10 TIMM13 TIMM21 TIMM23 TIMM29 TIMM44 TIMM50 TIMM8A TIMM9 TIMMDC1 TKT TM9SF2 TMCO1 TMED10 TMED2 TMED3 TMED4 TMED5 TMED7-TICAM2 TMED9 TMEM109 TMEM11 TMEM115 TMEM126A TMEM14C TMEM165 TMEM177 TMEM214 TMEM223 TMEM33 TMEM41B TMEM43 TMEM65 TMEM70 TMEM97 TMF1 TMLHE TMTC3 TMX1 TMX2 TMX3 TOMM20 TOMM22 TOMM34 TOMM40 TOMM40L TOMM5 TOMM70 TOR1AIP2 TPBG TPP1 TRAM1 TRAP1 TRAPPC3 TRAPPC9 TRIP10 TRIP11 TRMT10C TRMT61B TRNT1 TRUB2 TSFM TSN TSPO TST TTC19 TUFM TXN2 TXNDC12 TXNDC5 TXNRD2 UBA1 UBA5 UBAC2 UBE2G2 UBQLN1 UBXN1 UBXN4 UCHL1 UFD1 UFL1 UFM1 UGGT1 UNC45A UNC93B1 UQCC1 UQCC2 UQCC3 UQCC6 UQCR10 UQCR11 UQCRB UQCRC1 UQCRC2 UQCRFS1 UQCRH UQCRQ USO1 UXS1 VAMP2 VAMP3 VAMP7 VAPA VAPB VAT1 VCP VDAC1 VDAC2 VDAC3 VKORC1L1 VMP1 VPS13A VPS13C VPS51 VPS52 VPS53 VRK1 VRK2 VTI1B VWA8 WARS2 WASHC5 WDR11 WFS1 XPNPEP3 XXYLT1 YARS2 YIF1B YIPF3 YIPF4 YIPF5 YKT6 YME1L1 YTHDC2 ZDHHC13 ZFPL1 ZMPSTE24 ZNF217 ZNF622 ZW10
Column: 12953_2024_234_MOESM2_ESM.xlsx-NON-PHOSPHO_MASS_SPEC_STAT-Gene_Symbol

Genes (44): ACSM6 AP3B1 ARCN1 ARHGAP21 ARHGEF2 ATP7A BRSK1 CANX CKAP4 COX4I1 DLGAP5 ELAVL1 FAM110B FYN GJC1 HID1 HMGCR HSP90AA1 HSPD1 ITGA5 MCL1 NDUFB4 NEO1 NSUN2 NUP210 PDE3B PDZD2 PI4K2B PRDX5 PRKD1 RER1 SEC24B SERINC1 SHISA3 SLC7A11 SMPD4 SPG21 SQSTM1 STX7 STXBP5 TMEM115 TNRC18 TOMM20 ZNF148
Column: 12953_2024_234_MOESM2_ESM.xlsx-PHOSPHO_UNIPROT_N_PROTEIN-UNIPROT_Name_Number

Genes (128): AARS1 ABCB7 ABCB8 ABCE1 ADH5 ANK3 AP3D1 APOL2 APOOL ATL3 ATP5MK ATP7A BAX BCKDK BDH1 BST2 CARD19 CDK1 CDK5RAP2 CLCN5 CLN5 CNP COL2A1 COQ3 COQ5 COQ6 COQ7 COX15 CPT1A CTSA DHCR7 DHRS1 DNAJC11 DTYMK DYNC2H1 EIF3A ERAP1 FDFT1 FKBP9 FLNA FN1 GATM GRPEL1 GRPEL2 GTPBP3 HADHA HADHB HCCS IARS2 ISCU LLGL1 LMAN2L LRRC8D MAP1LC3B MFF MICU2 MIX23 MSMO1 MT-ATP6 MT-CO2 MT-ND2 MT-ND4 MT-ND5 MT-ND6 MTOR NAA25 NCLN NDUFA1 NDUFA10 NDUFA11 NDUFB7 NDUFS1 NDUFS4 NDUFV1 NIF3L1 NOA1 NUP210 OAT OCIAD1 OCIAD2 PARK7 PARP1 PC PDK1 PDXDC1 PGS1 PISD PLOD1 PMPCA PPOX PYCR2 QTRT2 RAB3B RAB3D RACK1 RIDA RNF170 RTN4IP1 SEC24B SERPINH1 SIL1 SLC25A16 SLC25A20 SLC30A5 SLC7A11 SQLE SQOR SUCLG1 SUCLG2 SUPV3L1 SYNJ2BP-COX16 SYTL4 TFB1M TFG TM9SF2 TMEM11 TMEM14C TRIP11 TSN UQCC1 UQCRB UQCRC1 UQCRC2 UQCRQ USO1 VRK1 ZMPSTE24 ZW10
Column: 12953_2024_234_MOESM2_ESM.xlsx-NON-PHOSPHO_UNIPROT_N_PROTEIN-UNIPROT_Name_Number

Paper: PMC11460017
